Paper: PMC2987983
Source: Rummagene, which extracts columns of genes from supplementary tables. Genes are given as human symbols even where the study used another organism, and not in the table's order.

Column: 1476-4598-9-284.nxml--Symbol
Caption: at random but may in fact be functionally related as part of an 'MLL-web' [5,2**3**]  MLL Translocation Partner Genes Significantly Correlated with GC IC50 in T-ALL Cell LinesGPHNACACAGMPSDCPSELLLPPMLLT10/AF10MAPRE1CREBBPSEPT5/PNUTLGAS7EP300FNBP1ABI1ARHGAP26SEPT6MLLT2/AF4CBL
Genes (15): GPHN, ACACA, MAPRE1, FNBP1, SEPTIN6, LPP, GAS7, CBL, DCPS, EP300, ARHGAP26, ELL, GMPS, CREBBP, ABI1
